Source: Rummagene, which extracts columns of genes from supplementary tables. Genes are given as human symbols even where the study used another organism, and not in the table's order.

Genes (23): PAX8, CD22, DTX1, HOOK3, MUTYH, SS18L1, BAIAP2L1, VEGFD, TCEA1, DUSP2, FOXO3, TNF, DLL4, UBE2C, CDC14B, AKAP9, ARHGEF12, AIP, CCNE1, TOP1, PRKCG, EGR4, FLNA
Column: cancers-16-01357.nxml-Table_2-92_Genes_Predicting_GvHD

Genes (21): BACH2, NACA, DLL3, ZBTB16, TRAF3, SPTBN1, ASPH, KAT2B, PSIP1, TRAF5, FGF13, FLT3LG, EPHA2, SLC45A3, TNFRSF10D, TFDP1, CDKN1A, ETV5, SSBP2, APOD, H2AC6
Column: cancers-16-01357.nxml-Table_2-Unnamed_1

Genes (22): NEURL1, CD28, CCT6B, PTCRA, AKAP12, YTHDF2, XKR3, CENPU, OLIG1, DNAJB1, DGKZ, KIF5B, STYK1, GID4, STIL, ATF3, CCND2, SMAD6, BCL7A, IRS1, FGF9, ZNF703
Column: cancers-16-01357.nxml-Table_2-Unnamed_2

Genes (21): CTDSP2, IKZF3, AKT3, MTCP1, PTPRO, MAPK1, TRIM33, CDK9, SH3D19, CEP43, TCF7L2, ID3, TAL1, SUZ12, RAC2, DNMT3A, HSPA4, SMAP1, FLYWCH1, USP42, IKBKE
Column: cancers-16-01357.nxml-Table_2-Unnamed_3

Genes (10): SP3, CDC14A, DNMT1, CD36, MALT1, WDR1, PLAG1, MAP3K14, ATIC, HSP90AB1
Column: cancers-16-01357.nxml-Table_3-Genes_Predicting_Survival

Genes (9): H1-3, PRKCA, CCNB1IP1, TGFBI, FOXO1, BRSK1, MSH6, HEY1, FANCC
Column: cancers-16-01357.nxml-Table_3-Unnamed_1

Paper: PMC11011125
